Paper: PMC9986671 (part 51 of 57)
Source: Rummagene, which extracts columns of genes from supplementary tables. Genes are given as human symbols even where the study used another organism, and not in the table's order.

Column: 41598_2023_30892_MOESM3_ESM.xlsx-GSE48350-Unnamed_1361
Caption: infection (Fig. 1a and Supplementary 1). Pathway Analysis of upregulated genes showed AGE-RAGE and p5**3**  Supplementary Information 3
Genes (5): BYSL CAMK2N2 CBX5 CCT6A LSM7

Column: 41598_2023_30892_MOESM3_ESM.xlsx-GSE48350-Unnamed_1362
Caption: infection (Fig. 1a and Supplementary 1). Pathway Analysis of upregulated genes showed AGE-RAGE and p5**3**  Supplementary Information 3
Genes (6): CDK7 GPC1 RHBDD3 SRRD STAG1 ZNHIT3

Column: 41598_2023_30892_MOESM3_ESM.xlsx-GSE48350-Unnamed_1363
Caption: infection (Fig. 1a and Supplementary 1). Pathway Analysis of upregulated genes showed AGE-RAGE and p5**3**  Supplementary Information 3
Genes (6): CBX4 CD58 GON4L TP53BP1 TYW2 ZBTB20

Column: 41598_2023_30892_MOESM3_ESM.xlsx-GSE48350-Unnamed_1364
Caption: infection (Fig. 1a and Supplementary 1). Pathway Analysis of upregulated genes showed AGE-RAGE and p5**3**  Supplementary Information 3
Genes (6): CBX3 CNOT2 EXOSC3 TRMT13 ZNF200 ZRANB3

Column: 41598_2023_30892_MOESM3_ESM.xlsx-GSE48350-Unnamed_1365
Caption: infection (Fig. 1a and Supplementary 1). Pathway Analysis of upregulated genes showed AGE-RAGE and p5**3**  Supplementary Information 3
Genes (6): ATR EXOSC2 RHBDD1 SETDB2 SH3GLB1 TADA1

Column: 41598_2023_30892_MOESM3_ESM.xlsx-GSE48350-Unnamed_1366
Caption: infection (Fig. 1a and Supplementary 1). Pathway Analysis of upregulated genes showed AGE-RAGE and p5**3**  Supplementary Information 3
Genes (6): AGTPBP1 C2CD2L CRLS1 ERCC6L2 HBS1L RNF181

Column: 41598_2023_30892_MOESM3_ESM.xlsx-GSE48350-Unnamed_1367
Caption: infection (Fig. 1a and Supplementary 1). Pathway Analysis of upregulated genes showed AGE-RAGE and p5**3**  Supplementary Information 3
Genes (5): CD320 FASTKD2 GPR107 RPA2 ZBTB37

Column: 41598_2023_30892_MOESM3_ESM.xlsx-GSE48350-Unnamed_1368
Caption: infection (Fig. 1a and Supplementary 1). Pathway Analysis of upregulated genes showed AGE-RAGE and p5**3**  Supplementary Information 3
Genes (6): CAPRIN1 DPY19L4 EIF4G3 FAF1 TOP2B UBALD1

Column: 41598_2023_30892_MOESM3_ESM.xlsx-GSE48350-Unnamed_1369
Caption: infection (Fig. 1a and Supplementary 1). Pathway Analysis of upregulated genes showed AGE-RAGE and p5**3**  Supplementary Information 3
Genes (6): EIF4G2 GDI2 KIF26B MAPKAPK2 SAE1 ZFAND2A

Column: 41598_2023_30892_MOESM3_ESM.xlsx-GSE48350-Unnamed_1370
Caption: infection (Fig. 1a and Supplementary 1). Pathway Analysis of upregulated genes showed AGE-RAGE and p5**3**  Supplementary Information 3
Genes (6): ANAPC5 CITED4 KDM5A RNF10 SCARB1 TSLIG1

Column: 41598_2023_30892_MOESM3_ESM.xlsx-GSE48350-Unnamed_1371
Caption: infection (Fig. 1a and Supplementary 1). Pathway Analysis of upregulated genes showed AGE-RAGE and p5**3**  Supplementary Information 3
Genes (6): BRK1 DCLRE1C EPM2AIP1 KDM5C LRRC57 XPO1

Column: 41598_2023_30892_MOESM3_ESM.xlsx-GSE48350-Unnamed_1373
Caption: infection (Fig. 1a and Supplementary 1). Pathway Analysis of upregulated genes showed AGE-RAGE and p5**3**  Supplementary Information 3
Genes (6): ATP5MC3 HINT2 HRAS KHSRP PAGR1 SAV1

Column: 41598_2023_30892_MOESM3_ESM.xlsx-GSE48350-Unnamed_1374
Caption: infection (Fig. 1a and Supplementary 1). Pathway Analysis of upregulated genes showed AGE-RAGE and p5**3**  Supplementary Information 3
Genes (6): ATP5MC2 ATXN1 NKIRAS1 PPFIA3 PTBP1 RALGPS1

Column: 41598_2023_30892_MOESM3_ESM.xlsx-GSE48350-Unnamed_1375
Caption: infection (Fig. 1a and Supplementary 1). Pathway Analysis of upregulated genes showed AGE-RAGE and p5**3**  Supplementary Information 3
Genes (6): GUK1 HS2ST1 OPA1 PLAAT3 PSENEN THEM6

Column: 41598_2023_30892_MOESM3_ESM.xlsx-GSE48350-Unnamed_1376
Caption: infection (Fig. 1a and Supplementary 1). Pathway Analysis of upregulated genes showed AGE-RAGE and p5**3**  Supplementary Information 3
Genes (5): ATP5MK DLAT FLCN SLC38A2 TMX3

Column: 41598_2023_30892_MOESM3_ESM.xlsx-GSE48350-Unnamed_1377
Caption: infection (Fig. 1a and Supplementary 1). Pathway Analysis of upregulated genes showed AGE-RAGE and p5**3**  Supplementary Information 3
Genes (6): GOT2 HIF1AN HNRNPUL1 MPND PPP2R5E PRMT5

Column: 41598_2023_30892_MOESM3_ESM.xlsx-GSE48350-Unnamed_1378
Caption: infection (Fig. 1a and Supplementary 1). Pathway Analysis of upregulated genes showed AGE-RAGE and p5**3**  Supplementary Information 3
Genes (6): CD8A PACRG PTS QKI SNAPC3 TAPT1

Column: 41598_2023_30892_MOESM3_ESM.xlsx-GSE48350-Unnamed_1379
Caption: infection (Fig. 1a and Supplementary 1). Pathway Analysis of upregulated genes showed AGE-RAGE and p5**3**  Supplementary Information 3
Genes (6): AMN1 ATP6V0B GEMIN7 METTL17 SNAPC4 TMEM11

Column: 41598_2023_30892_MOESM3_ESM.xlsx-GSE48350-Unnamed_1380
Caption: infection (Fig. 1a and Supplementary 1). Pathway Analysis of upregulated genes showed AGE-RAGE and p5**3**  Supplementary Information 3
Genes (6): CAMLG KDM6A PDS5A REXO1 SANBR TMEM18

Column: 41598_2023_30892_MOESM3_ESM.xlsx-GSE48350-Unnamed_1381
Caption: infection (Fig. 1a and Supplementary 1). Pathway Analysis of upregulated genes showed AGE-RAGE and p5**3**  Supplementary Information 3
Genes (6): GPBP1L1 MACROH2A1 NFE2L2 RASGRP1 TSC22D1 ZFP91

Column: 41598_2023_30892_MOESM3_ESM.xlsx-GSE48350-Unnamed_1382
Caption: infection (Fig. 1a and Supplementary 1). Pathway Analysis of upregulated genes showed AGE-RAGE and p5**3**  Supplementary Information 3
Genes (6): KANSL1L PRMT1 RANGAP1 SPATS2 TOR1AIP1 ZNF512B

Column: 41598_2023_30892_MOESM3_ESM.xlsx-GSE48350-Unnamed_1384
Caption: infection (Fig. 1a and Supplementary 1). Pathway Analysis of upregulated genes showed AGE-RAGE and p5**3**  Supplementary Information 3
Genes (6): DEAF1 HSP90AB1 LMLN PPP2R5D RHOF SMDT1

Column: 41598_2023_30892_MOESM3_ESM.xlsx-GSE48350-Unnamed_1385
Caption: infection (Fig. 1a and Supplementary 1). Pathway Analysis of upregulated genes showed AGE-RAGE and p5**3**  Supplementary Information 3
Genes (6): CAMTA1 DALRD3 EFCAB14 MPP1 TRAPPC6B UCHL5

Column: 41598_2023_30892_MOESM3_ESM.xlsx-GSE48350-Unnamed_1386
Caption: infection (Fig. 1a and Supplementary 1). Pathway Analysis of upregulated genes showed AGE-RAGE and p5**3**  Supplementary Information 3
Genes (6): EFCAB11 IVNS1ABP NME1 PFDN2 SARS2 SLC31A1

Column: 41598_2023_30892_MOESM3_ESM.xlsx-GSE48350-Unnamed_1387
Caption: infection (Fig. 1a and Supplementary 1). Pathway Analysis of upregulated genes showed AGE-RAGE and p5**3**  Supplementary Information 3
Genes (6): DOLK FUNDC2 GTF2A1 PFDN4 PRPF18 SORBS1

Column: 41598_2023_30892_MOESM3_ESM.xlsx-GSE48350-Unnamed_1388
Caption: infection (Fig. 1a and Supplementary 1). Pathway Analysis of upregulated genes showed AGE-RAGE and p5**3**  Supplementary Information 3
Genes (5): FUNDC1 PALS1 PAN2 RPUSD2 VAC14

Column: 41598_2023_30892_MOESM3_ESM.xlsx-GSE48350-Unnamed_1389
Caption: infection (Fig. 1a and Supplementary 1). Pathway Analysis of upregulated genes showed AGE-RAGE and p5**3**  Supplementary Information 3
Genes (5): CLK1 DPCD NDUFC1 STOML2 STRAP

Column: 41598_2023_30892_MOESM3_ESM.xlsx-GSE48350-Unnamed_1390
Caption: infection (Fig. 1a and Supplementary 1). Pathway Analysis of upregulated genes showed AGE-RAGE and p5**3**  Supplementary Information 3
Genes (6): DCAF15 KDM3A MTRF1L NBR1 SERGEF UMPS

Column: 41598_2023_30892_MOESM3_ESM.xlsx-GSE48350-Unnamed_1391
Caption: infection (Fig. 1a and Supplementary 1). Pathway Analysis of upregulated genes showed AGE-RAGE and p5**3**  Supplementary Information 3
Genes (5): FZR1 PHF19 RHOQ SELENOW SLC25A4

Column: 41598_2023_30892_MOESM3_ESM.xlsx-GSE48350-Unnamed_1392
Caption: infection (Fig. 1a and Supplementary 1). Pathway Analysis of upregulated genes showed AGE-RAGE and p5**3**  Supplementary Information 3
Genes (6): FYRD1 PRR7 RBBP4 RBM15B SEC22C TATDN2

Column: 41598_2023_30892_MOESM3_ESM.xlsx-GSE48350-Unnamed_1393
Caption: infection (Fig. 1a and Supplementary 1). Pathway Analysis of upregulated genes showed AGE-RAGE and p5**3**  Supplementary Information 3
Genes (6): DDX3X DZANK1 FAM162A GNA13 PUF60 SLC25A6

Column: 41598_2023_30892_MOESM3_ESM.xlsx-GSE48350-Unnamed_1394
Caption: infection (Fig. 1a and Supplementary 1). Pathway Analysis of upregulated genes showed AGE-RAGE and p5**3**  Supplementary Information 3
Genes (6): AFF4 FAM168B NDUFB9 SHOC2 TRAPPC12 ZNF507

Column: 41598_2023_30892_MOESM3_ESM.xlsx-GSE48350-Unnamed_1395
Caption: infection (Fig. 1a and Supplementary 1). Pathway Analysis of upregulated genes showed AGE-RAGE and p5**3**  Supplementary Information 3
Genes (6): GPHN NDUFB7 RBBP9 TBL1X TRAPPC11 UGP2

Column: 41598_2023_30892_MOESM3_ESM.xlsx-GSE48350-Unnamed_1396
Caption: infection (Fig. 1a and Supplementary 1). Pathway Analysis of upregulated genes showed AGE-RAGE and p5**3**  Supplementary Information 3
Genes (6): DDX55 MAPK6 NDUFB6 RANBP2 RBBP6 TMEM38A

Column: 41598_2023_30892_MOESM3_ESM.xlsx-GSE48350-Unnamed_1397
Caption: infection (Fig. 1a and Supplementary 1). Pathway Analysis of upregulated genes showed AGE-RAGE and p5**3**  Supplementary Information 3
Genes (5): CDC50A DDX56 PPM1L RANBP1 SZT2

Column: 41598_2023_30892_MOESM3_ESM.xlsx-GSE48350-Unnamed_1398
Caption: infection (Fig. 1a and Supplementary 1). Pathway Analysis of upregulated genes showed AGE-RAGE and p5**3**  Supplementary Information 3
Genes (6): DDX54 JPT1 LMO4 MAK16 RANBP9 WASF2

Column: 41598_2023_30892_MOESM3_ESM.xlsx-GSE48350-Unnamed_1399
Caption: infection (Fig. 1a and Supplementary 1). Pathway Analysis of upregulated genes showed AGE-RAGE and p5**3**  Supplementary Information 3
Genes (6): ALG11 MASTL NDUFB2 PGAP3 RANBP6 SPAG7

Column: 41598_2023_30892_MOESM3_ESM.xlsx-GSE48350-Unnamed_1400
Caption: infection (Fig. 1a and Supplementary 1). Pathway Analysis of upregulated genes showed AGE-RAGE and p5**3**  Supplementary Information 3
Genes (6): DDX50 NDUFB1 PRPF31 SPAG5 TUG1 ZNF292

Column: 41598_2023_30892_MOESM3_ESM.xlsx-GSE48350-Unnamed_1401
Caption: infection (Fig. 1a and Supplementary 1). Pathway Analysis of upregulated genes showed AGE-RAGE and p5**3**  Supplementary Information 3
Genes (5): B9D1 LZTFL1 PPM1J RNF26 TMEM97

Column: 41598_2023_30892_MOESM3_ESM.xlsx-GSE48350-Unnamed_1402
Caption: infection (Fig. 1a and Supplementary 1). Pathway Analysis of upregulated genes showed AGE-RAGE and p5**3**  Supplementary Information 3
Genes (5): NUP50 PRCP RPL35A TOMM5 TUFM

Column: 41598_2023_30892_MOESM3_ESM.xlsx-GSE48350-Unnamed_1403
Caption: infection (Fig. 1a and Supplementary 1). Pathway Analysis of upregulated genes showed AGE-RAGE and p5**3**  Supplementary Information 3
Genes (6): NDUFS1 PACRGL PNRC2 PPM1D PSMD8 RAB3GAP1

Column: 41598_2023_30892_MOESM3_ESM.xlsx-GSE48350-Unnamed_1404
Caption: infection (Fig. 1a and Supplementary 1). Pathway Analysis of upregulated genes showed AGE-RAGE and p5**3**  Supplementary Information 3
Genes (6): APC DCTN5 HGS PPM1G PSMD9 TOMM6

Column: 41598_2023_30892_MOESM3_ESM.xlsx-GSE48350-Unnamed_1405
Caption: infection (Fig. 1a and Supplementary 1). Pathway Analysis of upregulated genes showed AGE-RAGE and p5**3**  Supplementary Information 3
Genes (6): CHMP4A GALNT11 LSM12 PARD6A PTHLH RUNDC1

Column: 41598_2023_30892_MOESM3_ESM.xlsx-GSE48350-Unnamed_1406
Caption: infection (Fig. 1a and Supplementary 1). Pathway Analysis of upregulated genes showed AGE-RAGE and p5**3**  Supplementary Information 3
Genes (6): CLN6 FAM161B HDLBP MMACHC PSMD6 SAP18

Column: 41598_2023_30892_MOESM3_ESM.xlsx-GSE48350-Unnamed_1407
Caption: infection (Fig. 1a and Supplementary 1). Pathway Analysis of upregulated genes showed AGE-RAGE and p5**3**  Supplementary Information 3
Genes (6): ATOH7 IDI1 LRRC8A METAP1 NUCKS1 PSMD7

Column: 41598_2023_30892_MOESM3_ESM.xlsx-GSE48350-Unnamed_1408
Caption: infection (Fig. 1a and Supplementary 1). Pathway Analysis of upregulated genes showed AGE-RAGE and p5**3**  Supplementary Information 3
Genes (6): ARID4B ATP9B PDLIM1 PSMD4 RPS19BP1 TRMT61B

Column: 41598_2023_30892_MOESM3_ESM.xlsx-GSE48350-Unnamed_1409
Caption: infection (Fig. 1a and Supplementary 1). Pathway Analysis of upregulated genes showed AGE-RAGE and p5**3**  Supplementary Information 3
Genes (6): EFNA4 METAP2 POGLUT3 PSMD2 SEC23B TOMM20

Column: 41598_2023_30892_MOESM3_ESM.xlsx-GSE48350-Unnamed_1410
Caption: infection (Fig. 1a and Supplementary 1). Pathway Analysis of upregulated genes showed AGE-RAGE and p5**3**  Supplementary Information 3
Genes (6): CYB5B EFTUD2 GDE1 HRH1 MAPK12 PSMD3

Column: 41598_2023_30892_MOESM3_ESM.xlsx-GSE48350-Unnamed_1411
Caption: infection (Fig. 1a and Supplementary 1). Pathway Analysis of upregulated genes showed AGE-RAGE and p5**3**  Supplementary Information 3
Genes (5): CHCHD5 KLHDC10 MEF2A PTPN1 SPATA2L

Column: 41598_2023_30892_MOESM3_ESM.xlsx-GSE48350-Unnamed_1412
Caption: infection (Fig. 1a and Supplementary 1). Pathway Analysis of upregulated genes showed AGE-RAGE and p5**3**  Supplementary Information 3
Genes (5): CBX5 NDUFA7 PWP1 RUFY1 SPATA33

Column: 41598_2023_30892_MOESM3_ESM.xlsx-GSE48350-Unnamed_1413
Caption: infection (Fig. 1a and Supplementary 1). Pathway Analysis of upregulated genes showed AGE-RAGE and p5**3**  Supplementary Information 3
Genes (6): CBX4 GOLGA4 NDUFA6 PSME3 PSPH R3HDM1

Column: 41598_2023_30892_MOESM3_ESM.xlsx-GSE48350-Unnamed_1415
Caption: infection (Fig. 1a and Supplementary 1). Pathway Analysis of upregulated genes showed AGE-RAGE and p5**3**  Supplementary Information 3
Genes (6): DYNLRB1 LETMD1 PRC1 RAN TBCCD1 TRMT44

Column: 41598_2023_30892_MOESM3_ESM.xlsx-GSE48350-Unnamed_1416
Caption: infection (Fig. 1a and Supplementary 1). Pathway Analysis of upregulated genes showed AGE-RAGE and p5**3**  Supplementary Information 3
Genes (6): ABT1 CCM2 PYCR3 TRNT1 ZNF174 ZNF277

Column: 41598_2023_30892_MOESM3_ESM.xlsx-GSE48350-Unnamed_1417
Caption: infection (Fig. 1a and Supplementary 1). Pathway Analysis of upregulated genes showed AGE-RAGE and p5**3**  Supplementary Information 3
Genes (6): ABCB7 ATP5MC1 CMC4 DPM1 PTPN4 STMN1

Column: 41598_2023_30892_MOESM3_ESM.xlsx-GSE48350-Unnamed_1418
Caption: infection (Fig. 1a and Supplementary 1). Pathway Analysis of upregulated genes showed AGE-RAGE and p5**3**  Supplementary Information 3
Genes (5): AHCYL1 BROX DIP2A HS2ST1 PREPL

Column: 41598_2023_30892_MOESM3_ESM.xlsx-GSE48350-Unnamed_1419
Caption: infection (Fig. 1a and Supplementary 1). Pathway Analysis of upregulated genes showed AGE-RAGE and p5**3**  Supplementary Information 3
Genes (6): CCNJ EARS2 MRPL16 MRPS18A PPP2R5E RPL7L1

Column: 41598_2023_30892_MOESM3_ESM.xlsx-GSE48350-Unnamed_1420
Caption: infection (Fig. 1a and Supplementary 1). Pathway Analysis of upregulated genes showed AGE-RAGE and p5**3**  Supplementary Information 3
Genes (5): MYNN POLR1G SIX5 TIPRL TMEM41A

Column: 41598_2023_30892_MOESM3_ESM.xlsx-GSE48350-Unnamed_1421
Caption: infection (Fig. 1a and Supplementary 1). Pathway Analysis of upregulated genes showed AGE-RAGE and p5**3**  Supplementary Information 3
Genes (6): CASP2 CCNI COPS7B MRPS18C SOX12 STAM2

Column: 41598_2023_30892_MOESM3_ESM.xlsx-GSE48350-Unnamed_1422
Caption: infection (Fig. 1a and Supplementary 1). Pathway Analysis of upregulated genes showed AGE-RAGE and p5**3**  Supplementary Information 3
Genes (6): ISCU JMJD6 KDM6A MRPL15 SYTL2 TMEM41B

Column: 41598_2023_30892_MOESM3_ESM.xlsx-GSE48350-Unnamed_1423
Caption: infection (Fig. 1a and Supplementary 1). Pathway Analysis of upregulated genes showed AGE-RAGE and p5**3**  Supplementary Information 3
Genes (6): ATP6V1A BOLA3 CCNH CLPP H2AX IQGAP1

Column: 41598_2023_30892_MOESM3_ESM.xlsx-GSE48350-Unnamed_1424
Caption: infection (Fig. 1a and Supplementary 1). Pathway Analysis of upregulated genes showed AGE-RAGE and p5**3**  Supplementary Information 3
Genes (6): DNAJC24 GRWD1 H2AZ2 MRPL12 PRR16 THUMPD3

Column: 41598_2023_30892_MOESM3_ESM.xlsx-GSE48350-Unnamed_1425
Caption: infection (Fig. 1a and Supplementary 1). Pathway Analysis of upregulated genes showed AGE-RAGE and p5**3**  Supplementary Information 3
Genes (6): AKAP9 COX7A2 JMJD1C MRPL13 PPP2R5D YME1L1

Column: 41598_2023_30892_MOESM3_ESM.xlsx-GSE48350-Unnamed_1426
Caption: infection (Fig. 1a and Supplementary 1). Pathway Analysis of upregulated genes showed AGE-RAGE and p5**3**  Supplementary Information 3
Genes (6): ATP5PB CCNC DTX4 DUS3L MRPL20 VDAC2

Column: 41598_2023_30892_MOESM3_ESM.xlsx-GSE48350-Unnamed_1427
Caption: infection (Fig. 1a and Supplementary 1). Pathway Analysis of upregulated genes showed AGE-RAGE and p5**3**  Supplementary Information 3
Genes (6): CYB5D2 DNAJC27 GRPEL1 PRR11 TRAPPC6A TTLL11

Column: 41598_2023_30892_MOESM3_ESM.xlsx-GSE48350-Unnamed_1428
Caption: infection (Fig. 1a and Supplementary 1). Pathway Analysis of upregulated genes showed AGE-RAGE and p5**3**  Supplementary Information 3
Genes (5): CCAR2 CTC1 DPP8 EZR RFT1

Column: 41598_2023_30892_MOESM3_ESM.xlsx-GSE48350-Unnamed_1430
Caption: infection (Fig. 1a and Supplementary 1). Pathway Analysis of upregulated genes showed AGE-RAGE and p5**3**  Supplementary Information 3
Genes (6): DPP9 HIF1A KIF21A MRPL27 NUS1 STOML2

Column: 41598_2023_30892_MOESM3_ESM.xlsx-GSE48350-Unnamed_1431
Caption: infection (Fig. 1a and Supplementary 1). Pathway Analysis of upregulated genes showed AGE-RAGE and p5**3**  Supplementary Information 3
Genes (5): KDM3A MRPL21 SEC62 SKA2 TMEM128

Column: 41598_2023_30892_MOESM3_ESM.xlsx-GSE48350-Unnamed_1432
Caption: infection (Fig. 1a and Supplementary 1). Pathway Analysis of upregulated genes showed AGE-RAGE and p5**3**  Supplementary Information 3
Genes (6): ATF6B EIF1 RIC8B SUDS3 TMPO ZRSR2

Column: 41598_2023_30892_MOESM3_ESM.xlsx-GSE48350-Unnamed_1433
Caption: infection (Fig. 1a and Supplementary 1). Pathway Analysis of upregulated genes showed AGE-RAGE and p5**3**  Supplementary Information 3
Genes (5): DMAP1 KNOP1 MRPL22 PTPMT1 SEC63

Column: 41598_2023_30892_MOESM3_ESM.xlsx-GSE48350-Unnamed_1434
Caption: infection (Fig. 1a and Supplementary 1). Pathway Analysis of upregulated genes showed AGE-RAGE and p5**3**  Supplementary Information 3
Genes (6): IMP3 KTI12 MAPK9 MRPL30 SIVA1 ZC3H15

Column: 41598_2023_30892_MOESM3_ESM.xlsx-GSE48350-Unnamed_1435
Caption: infection (Fig. 1a and Supplementary 1). Pathway Analysis of upregulated genes showed AGE-RAGE and p5**3**  Supplementary Information 3
Genes (6): ACADSB EIF5 HSPA9 MAD2L1BP PPP1R3E UGP2

Column: 41598_2023_30892_MOESM3_ESM.xlsx-GSE48350-Unnamed_1436
Caption: infection (Fig. 1a and Supplementary 1). Pathway Analysis of upregulated genes showed AGE-RAGE and p5**3**  Supplementary Information 3
Genes (6): ACBD5 CD2BP2 CDC7 GNA11 PSMG3 UBAC2

Column: 41598_2023_30892_MOESM3_ESM.xlsx-GSE48350-Unnamed_1437
Caption: infection (Fig. 1a and Supplementary 1). Pathway Analysis of upregulated genes showed AGE-RAGE and p5**3**  Supplementary Information 3
Genes (6): AVL9 CDC6 CTR9 GNA12 STAG1 TBCC

Column: 41598_2023_30892_MOESM3_ESM.xlsx-GSE48350-Unnamed_1438
Caption: infection (Fig. 1a and Supplementary 1). Pathway Analysis of upregulated genes showed AGE-RAGE and p5**3**  Supplementary Information 3
Genes (6): ATP5PF DNAJC14 KDM4A STAG2 TADA2A TMEM9B

Column: 41598_2023_30892_MOESM3_ESM.xlsx-GSE48350-Unnamed_1439
Caption: infection (Fig. 1a and Supplementary 1). Pathway Analysis of upregulated genes showed AGE-RAGE and p5**3**  Supplementary Information 3
Genes (6): ATP5ME AZIN1 KDM4B OGDH PIGS TYW2

Column: 41598_2023_30892_MOESM3_ESM.xlsx-GSE48350-Unnamed_1440
Caption: infection (Fig. 1a and Supplementary 1). Pathway Analysis of upregulated genes showed AGE-RAGE and p5**3**  Supplementary Information 3
Genes (6): ATP5PD CDC50A CREBRF NMRAL1 PIGT REL

Column: 41598_2023_30892_MOESM3_ESM.xlsx-GSE48350-Unnamed_1441
Caption: infection (Fig. 1a and Supplementary 1). Pathway Analysis of upregulated genes showed AGE-RAGE and p5**3**  Supplementary Information 3
Genes (6): JPT1 MRPL38 NR4A2 RAD17 TRMT13 ZMPSTE24

Column: 41598_2023_30892_MOESM3_ESM.xlsx-GSE48350-Unnamed_1442
Caption: infection (Fig. 1a and Supplementary 1). Pathway Analysis of upregulated genes showed AGE-RAGE and p5**3**  Supplementary Information 3
Genes (6): ANP32B MRPL39 NR4A3 TCF25 TDRKH TGOLN2

Column: 41598_2023_30892_MOESM3_ESM.xlsx-GSE48350-Unnamed_1444
Caption: infection (Fig. 1a and Supplementary 1). Pathway Analysis of upregulated genes showed AGE-RAGE and p5**3**  Supplementary Information 3
Genes (6): ATP5F1E B4GALT3 CLTB GDI1 MRPL35 PGAP2

Column: 41598_2023_30892_MOESM3_ESM.xlsx-GSE48350-Unnamed_1445
Caption: infection (Fig. 1a and Supplementary 1). Pathway Analysis of upregulated genes showed AGE-RAGE and p5**3**  Supplementary Information 3
Genes (6): ATP5F1D FASTKD2 MRPL32 PGAP3 SCYL3 SRP54

Column: 41598_2023_30892_MOESM3_ESM.xlsx-GSE48350-Unnamed_1446
Caption: infection (Fig. 1a and Supplementary 1). Pathway Analysis of upregulated genes showed AGE-RAGE and p5**3**  Supplementary Information 3
Genes (6): CYB561D2 DOCK4 GDI2 GHITM HIVEP2 MRPL42

Column: 41598_2023_30892_MOESM3_ESM.xlsx-GSE48350-Unnamed_1447
Caption: infection (Fig. 1a and Supplementary 1). Pathway Analysis of upregulated genes showed AGE-RAGE and p5**3**  Supplementary Information 3
Genes (6): CTSA MRPL40 NVL TMEM97 TRIM8 TSLIG1

Column: 41598_2023_30892_MOESM3_ESM.xlsx-GSE48350-Unnamed_1448
Caption: infection (Fig. 1a and Supplementary 1). Pathway Analysis of upregulated genes showed AGE-RAGE and p5**3**  Supplementary Information 3
Genes (6): EPM2AIP1 FASTK HSPB1 ING5 RETREG3 XRCC6

Column: 41598_2023_30892_MOESM3_ESM.xlsx-GSE48350-Unnamed_1449
Caption: infection (Fig. 1a and Supplementary 1). Pathway Analysis of upregulated genes showed AGE-RAGE and p5**3**  Supplementary Information 3
Genes (5): CSRP1 MESD PSMD4 USP39 XRCC4

Column: 41598_2023_30892_MOESM3_ESM.xlsx-GSE48350-Unnamed_1450
Caption: infection (Fig. 1a and Supplementary 1). Pathway Analysis of upregulated genes showed AGE-RAGE and p5**3**  Supplementary Information 3
Genes (6): ANXA6 ELAVL1 LRRC47 PAICS PSMD3 ZMYM2

Column: 41598_2023_30892_MOESM3_ESM.xlsx-GSE48350-Unnamed_1451
Caption: infection (Fig. 1a and Supplementary 1). Pathway Analysis of upregulated genes showed AGE-RAGE and p5**3**  Supplementary Information 3
Genes (6): AP3S1 ARMC10 HINT2 MRPL49 TMEM101 TMEM8B

Column: 41598_2023_30892_MOESM3_ESM.xlsx-GSE48350-Unnamed_1452
Caption: infection (Fig. 1a and Supplementary 1). Pathway Analysis of upregulated genes showed AGE-RAGE and p5**3**  Supplementary Information 3
Genes (6): AUH GMPPA MRPL47 RFX2 WNK1 XXYLT1

Column: 41598_2023_30892_MOESM3_ESM.xlsx-GSE48350-Unnamed_1453
Caption: infection (Fig. 1a and Supplementary 1). Pathway Analysis of upregulated genes showed AGE-RAGE and p5**3**  Supplementary Information 3
Genes (6): ACER3 BATF3 EID1 MRPL46 PDE4A ZMYM4

Column: 41598_2023_30892_MOESM3_ESM.xlsx-GSE48350-Unnamed_1454
Caption: infection (Fig. 1a and Supplementary 1). Pathway Analysis of upregulated genes showed AGE-RAGE and p5**3**  Supplementary Information 3
Genes (5): CLUH GUSB ID3 LRRC41 PCF11

Column: 41598_2023_30892_MOESM3_ESM.xlsx-GSE48350-Unnamed_1455
Caption: infection (Fig. 1a and Supplementary 1). Pathway Analysis of upregulated genes showed AGE-RAGE and p5**3**  Supplementary Information 3
Genes (6): CALM3 H1-2 MRPL44 NKIRAS1 TIGD7 UQCRC2

Column: 41598_2023_30892_MOESM3_ESM.xlsx-GSE48350-Unnamed_1456
Caption: infection (Fig. 1a and Supplementary 1). Pathway Analysis of upregulated genes showed AGE-RAGE and p5**3**  Supplementary Information 3
Genes (6): ANXA2 LETMD1 MZT2A NKIRAS2 POLG RGL2

Column: 41598_2023_30892_MOESM3_ESM.xlsx-GSE48350-Unnamed_1457
Caption: infection (Fig. 1a and Supplementary 1). Pathway Analysis of upregulated genes showed AGE-RAGE and p5**3**  Supplementary Information 3
Genes (6): AP2A1 PIGB PSTK TCF12 ZMYM5 ZNF277

Column: 41598_2023_30892_MOESM3_ESM.xlsx-GSE48350-Unnamed_1458
Caption: infection (Fig. 1a and Supplementary 1). Pathway Analysis of upregulated genes showed AGE-RAGE and p5**3**  Supplementary Information 3
Genes (5): LARP1B MBLAC1 RSPRY1 TTYH3 USP48

Column: 41598_2023_30892_MOESM3_ESM.xlsx-GSE48350-Unnamed_1459
Caption: infection (Fig. 1a and Supplementary 1). Pathway Analysis of upregulated genes showed AGE-RAGE and p5**3**  Supplementary Information 3
Genes (6): COPS7A DESI1 KIF15 MRAS PRMT5 PSMA3

Column: 41598_2023_30892_MOESM3_ESM.xlsx-GSE48350-Unnamed_1460
Caption: infection (Fig. 1a and Supplementary 1). Pathway Analysis of upregulated genes showed AGE-RAGE and p5**3**  Supplementary Information 3
Genes (6): ABCB8 ITPKA KIF1B MBLAC2 PRMT7 TRNAU1AP

Column: 41598_2023_30892_MOESM3_ESM.xlsx-GSE48350-Unnamed_1461
Caption: infection (Fig. 1a and Supplementary 1). Pathway Analysis of upregulated genes showed AGE-RAGE and p5**3**  Supplementary Information 3
Genes (6): ARIH1 CAMLG IQGAP1 MRPL51 PHLPP1 SENP2

Column: 41598_2023_30892_MOESM3_ESM.xlsx-GSE48350-Unnamed_1462
Caption: infection (Fig. 1a and Supplementary 1). Pathway Analysis of upregulated genes showed AGE-RAGE and p5**3**  Supplementary Information 3
Genes (6): AGAP3 CCT2 DDX19A PRMT1 PSMA4 TIMM13

Column: 41598_2023_30892_MOESM3_ESM.xlsx-GSE48350-Unnamed_1463
Caption: infection (Fig. 1a and Supplementary 1). Pathway Analysis of upregulated genes showed AGE-RAGE and p5**3**  Supplementary Information 3
Genes (6): BRD9 LUC7L3 MRPL11 PSMA2 RPUSD4 SEC13

Column: 41598_2023_30892_MOESM3_ESM.xlsx-GSE48350-Unnamed_1464
Caption: infection (Fig. 1a and Supplementary 1). Pathway Analysis of upregulated genes showed AGE-RAGE and p5**3**  Supplementary Information 3
Genes (6): GRPEL1 KIF22 LUC7L2 RBM12B TUT1 WWOX

Column: 41598_2023_30892_MOESM3_ESM.xlsx-GSE48350-Unnamed_1465
Caption: infection (Fig. 1a and Supplementary 1). Pathway Analysis of upregulated genes showed AGE-RAGE and p5**3**  Supplementary Information 3
Genes (5): BRF1 PDRG1 PIGL SINHCAF WAC

Column: 41598_2023_30892_MOESM3_ESM.xlsx-GSE48350-Unnamed_1466
Caption: infection (Fig. 1a and Supplementary 1). Pathway Analysis of upregulated genes showed AGE-RAGE and p5**3**  Supplementary Information 3
Genes (6): AGK CADM2 CAMK2D CTU2 UMPS VAMP4

Column: 41598_2023_30892_MOESM3_ESM.xlsx-GSE48350-Unnamed_1467
Caption: infection (Fig. 1a and Supplementary 1). Pathway Analysis of upregulated genes showed AGE-RAGE and p5**3**  Supplementary Information 3
Genes (6): ATP6V0C GTF2H1 HTT POLDIP3 STX12 TMA7

Column: 41598_2023_30892_MOESM3_ESM.xlsx-GSE48350-Unnamed_1468
Caption: infection (Fig. 1a and Supplementary 1). Pathway Analysis of upregulated genes showed AGE-RAGE and p5**3**  Supplementary Information 3
Genes (5): MRPL57 SLC20A1 STX18 TM2D1 WWP2

Column: 41598_2023_30892_MOESM3_ESM.xlsx-GSE48350-Unnamed_1469
Caption: infection (Fig. 1a and Supplementary 1). Pathway Analysis of upregulated genes showed AGE-RAGE and p5**3**  Supplementary Information 3
Genes (6): MRPL28 SRP68 STX10 TMEM70 UQCR10 USP11

Column: 41598_2023_30892_MOESM3_ESM.xlsx-GSE48350-Unnamed_1470
Caption: infection (Fig. 1a and Supplementary 1). Pathway Analysis of upregulated genes showed AGE-RAGE and p5**3**  Supplementary Information 3
Genes (6): EXOSC7 MZT1 PET117 RBM15B SNUPN TOB2

Column: 41598_2023_30892_MOESM3_ESM.xlsx-GSE48350-Unnamed_1471
Caption: infection (Fig. 1a and Supplementary 1). Pathway Analysis of upregulated genes showed AGE-RAGE and p5**3**  Supplementary Information 3
Genes (6): AGBL5 CUX1 EIF1 EXOSC6 PSMA7 TOB1

Column: 41598_2023_30892_MOESM3_ESM.xlsx-GSE48350-Unnamed_1472
Caption: infection (Fig. 1a and Supplementary 1). Pathway Analysis of upregulated genes showed AGE-RAGE and p5**3**  Supplementary Information 3
Genes (6): FLACC1 IWS1 PAK1 SHOC2 TM9SF1 TMEM69

Column: 41598_2023_30892_MOESM3_ESM.xlsx-GSE48350-Unnamed_1473
Caption: infection (Fig. 1a and Supplementary 1). Pathway Analysis of upregulated genes showed AGE-RAGE and p5**3**  Supplementary Information 3
Genes (6): DCPS EIF5 EXOSC4 PSMB6 RYBP U2AF1L4

Column: 41598_2023_30892_MOESM3_ESM.xlsx-GSE48350-Unnamed_1474
Caption: infection (Fig. 1a and Supplementary 1). Pathway Analysis of upregulated genes showed AGE-RAGE and p5**3**  Supplementary Information 3
Genes (6): EXOSC9 LPCAT4 MAP4K3 PSMB7 TDP1 TFPT

Column: 41598_2023_30892_MOESM3_ESM.xlsx-GSE48350-Unnamed_1475
Caption: infection (Fig. 1a and Supplementary 1). Pathway Analysis of upregulated genes showed AGE-RAGE and p5**3**  Supplementary Information 3
Genes (6): AGBL3 AP3D1 AVL9 CCT8 CDIPT PSMB4

Column: 41598_2023_30892_MOESM3_ESM.xlsx-GSE48350-Unnamed_1476
Caption: infection (Fig. 1a and Supplementary 1). Pathway Analysis of upregulated genes showed AGE-RAGE and p5**3**  Supplementary Information 3
Genes (5): EXOSC3 GGA3 LPCAT2 RANBP6 REPS1

Column: 41598_2023_30892_MOESM3_ESM.xlsx-GSE48350-Unnamed_1477
Caption: infection (Fig. 1a and Supplementary 1). Pathway Analysis of upregulated genes showed AGE-RAGE and p5**3**  Supplementary Information 3
Genes (6): CCT7 CYB561 PSMB2 PTCD3 RSL1D1 ZNF254
